Paper: PMC10265985 (part 16 of 28)
Gene lists read by software from the paper's tables and supplementary files (Rummagene). Names were converted to human gene symbols, whatever the organism studied; row order is not kept.

Column: pnas.2300052120.sd03.xlsx-InhVIP-GeneId; pnas.2300052120.sd09.xlsx-Inh-VIP-GeneId
Caption: Dataset S03 (XLSX)  Click here for additional data file
Genes (548): TNKS, USF3, CCDC171, PRKN, KCNJ6, FAM184B, TYW3, TSTD3P, TLN2, TMEM144, EIF1B, NUDC, SRP19, SNAP91, PRB2, MTCH1, TMOD1, NUP93, NKAIN3, DOP1A, THY1, BEX4, UNC80, FBXL14, SCAPER, LINC02210-CRHR1, SLC4A5, CDH12, ATXN10, MAN2A1, ACTB, ITFG1, SCAMP5, ARMCX5-GPRASP2, CLEC16A, FOS, ATP5F1E, MAP2, KCNJ2, SETBP1, MIB1, NICOL1, INSYN2B, L3MBTL4, BSCL2, TCP1, CA8, P4HA1, HSPA8, MORF4L1, GPX4, SLC5A3, STPG4, PHACTR1, KCNQ5, FKBP4, SEPTIN11, MIF, LGI2, CHORDC1, LY6H, OSBPL3, APP, HSPA9, SLC44A5, PEG3, DYNC2H1, GUCY1A2, TASOR, RPS28, COX7C, RESF1, DIRAS2, GRIK2, CALM2, CYP39A1, ATXN1, TBC1D5, HSPB1, PRKAR1A, DPYSL2, CACNA1B, ABCA10, OLFM2, PRLR, RPS15, CACNA2D3, FXYD6, SEPTIN6, DNAH14, BABAM2, FAAH2, ZCCHC17, HNRNPU, SLC24A2, EEF2, KTN1, ST3GAL3, TENM4, GRIA4, SPRED2, PEX3, HSPA4L, FBXL17, PWWP3A, PPP3R1, KIF13A, FNDC3A, CHLSN, MORF4L2, ANKRD36C, CALY, TRMT11, SYNPO2, ZNF544, FAR2, DYNLL2, LANCL1, KIF16B, CHRM3, ATP6V0E2, KIAA0408, SORBS1, CALR, TNRC6A, CERT1, OXR1, SKP1, CWF19L2, DNAJA1, TENT4B, PLXDC2, TTC28, PLPPR1, NCS1, AHCTF1, NUDT3, ME3, NCKAP1, ARL6IP5, RAPGEF6, SCUBE2, CRADD, FMR1, CLK1, ABCB1, SUMF1, SEC62, GRIP1, ZNF516, RPL32, SVEP1, BEX1, MRTFA, BAG3, EIF1, CDK8, YWHAB, ST3GAL6, ANKRD30BL, SLC22A17, RPS6KA2, LINC02798, ABHD3, NFAT5, TET3, NKTR, DNAJB4, SGSM1, ETV5, HIBCH, PDIA6, PRELID2, NALCN, ACSL3, DNAJB6, YWHAH, GAS7, HSD17B12, SAMTOR, MEIKIN, C17orf67, KDM5A, MAP2K4, CALM3, SCMH1, AHNAK, PACRG, HSPD1, SNAP25, XKR4, MSH4, CLU, YWHAG, JAKMIP1, PKD2, MRPS6, HNRNPA2B1, TUSC3, HSPA6, SLC49A4, SARAF, ATP1B1, SYN3, SRP14, LRRC7, ELAVL3, ITGB3BP, ADK, NAALADL2, HIKESHI, ITGA8, RPL37A, ATP2C1, RBAK-RBAKDN, RPS27A, CHRNA2, DMD, DPH6, DYNC2I1, PRNP, TRPC4, YWHAZ, HSPA1A, FAIM2, TASOR2, DLG2, RHBDD2, CCNH, VAMP2, ATP6V0B, RPLP1, CAMK2N1, ASB3, MAP7, ZDHHC11B, CRB1, OMG, UQCRH, NOP58, LRRTM4, ZNF83, RPL41, SPIDR, ELOVL5, CXCL14, CAMK2G, LRRC37A3, TSPAN7, RO60, AP2B1, NBL1, ANKHD1, OSBPL1A, HNRNPK, SUGT1, HSPH1, TUBB3, SLC7A5, CALM1, AOPEP, SPECC1, HMGB1, FKBP8, TMEM132B, ASIC2, SEPTIN7, SERINC1, RBMS3, HYDIN, CHSY3, ADCY7, MARCKS, ATP6V0C, BEX2, ADAMTS6, COX5B, CRYAB, NDUFB2, PDE10A, XPO1, DENND2A, EEF1A2, NGRN, FTH1, CPE, FAT1, HSP90AB1, SH3D19, ENTPD3, CERS6, NEK11, EFEMP1, PTGES3, NUCB1, VSTM2A, GPHRB, POU2F1, NDRG4, NPAS3, MARCKSL1, HERC4, RPRD2, CEP112, UBB, CAST, SYNE1, RPL13, CCNI, PNPLA7, KLHL5, ANKRD36, TGFBR3, LRBA, REV3L, ANKFN1, SNAP23, HMGCLL1, ARHGAP28, ITPRID2, RNF130, DGKB, SMAD1, PCSK1N, SPAG16, CDH2, RPL7A, ENO2, HSPE1, STIP1, TRPC1, ST13, ABLIM2, LAMA3, UBC, POU2F2, MGAT3, ADAMTS17, VGF, HUS1, KCNMB2, TLE5, PLCL2, CLTB, GCNA, CTNNB1, PLPPR5, DYNLL1, CCK, TMEM59L, UBE2W, PCSK2, OPA1, BICC1, ATP5F1B, STXBP5L, KCTD8, C16orf95, RPL28, NELL1, GPR75-ASB3, SNTG1, UGGT2, CCDC59, RALGPS1, CNTRL, INSYN2A, PCBP3, BID, BACE2, OIT3, REPS2, SYT14, ANKRD36B, PGAP1, LIMK2, DGKG, CTBP1, MAP1LC3A, CDR2, B4GALT6, CNTN1, MACROD2, COX6A1, DYNC1I1, SLC60A2, FTL, UCHL1, PLCB1, NUFIP2, CTIF, MSRA, WWOX, CMSS1, RPL10, ANAPC16, CD81, CCDC7, RAB3IP, AHSA1, PTOV1, UQCR11, TUBA1B, DTNA, RORA, AGBL4, EIF1AX, DCLK1, GMFG, ARL4C, KLHL32, SLC24A4, SESN3, ATP1A3, TCEAL9, TARBP1, SNX3, HSPA1B, RPS27, RELCH, IMMP2L, QKI, GAPDH, PDE8B, NALF1, RPL19, KIAA1328, RASGRF2, CELF5, TIMM23B, ACOT7, GLRA3, UBE2B, CRACD, ADARB2, RAP1GDS1, RABGAP1L, FAF1, OPCML, PIK3R1, TAX1BP1, DNAJA4, RGS7, TSPYL1, HSPA4, CNTLN, METTL6, SNCB, TIMP2, CRPPA, NAA50, PCP4, MRTFB, NGLY1, TBPL1, OAZ1, POLR1C, USPL1, GIPC2, ST7, MBOAT7, SPECC1L, CCDC81, SEPTIN3, PGM2L1, ARL6IP1, RAI1, CAMK2B, SCG2, PURA, EFCAB6, MARCHF1, IL1RAPL1, EIF4A2, TAFA5, TAFA2, SET, PALM2AKAP2, IDS, POLR2J3, MGLL, DCAF7, CRH, CKB, ERBB4, SYT1, LSAMP, LCORL, MCU, CACYBP, SLC39A6, GABRB1, KCNAB1, INVS, CAP2, VIP, NR3C2, ATOSA, HSP90AA1, CCBE1, TMSB4X, FRMD4A, CAMK2N2, SEZ6L2, APPL2, WDPCP, KAZN, BEX3, FXR1, GPR137C, GNAL, GPBP1, TOGARAM2, TEK, PLCG2, CDIN1, SELENOW, SH3GL3, MAGI1, PFN2, LUC7L2, OLFM1, FGF14, MOB4, PTPRS, MMP16, TMC4, DERA, BMERB1, RPL17, COBL, TPT1, COPA, DIPK1A, PTPRN2, ME1, CCT4, HUNK, NAP1L5, TUBB2A, KSR2, MCF2L2, CPLX2, UBE2F, DNAJB1, NCOA1, RPS25, VWA8

Column: pnas.2300052120.sd03.xlsx-Micro-GeneId
Caption: Dataset S03 (XLSX)  Click here for additional data file
Genes (1316): GPR155, EXT1, PDE4B, ZC3HAV1, NEMF, RYR1, HDGF, ENGASE, NLGN4Y, LAT2, AMACR, SERPINH1, LRRC4C, KANSL1L, RHEB, MORC4, HECA, GNAS, MEIS1, SNX3, MPZL1, SESN3, ETFA, FCGBP, IVNS1ABP, HK2, DTNBP1, ARHGAP4, SIGLEC9, DOP1A, XAF1, MOB3B, MGAT4A, ABR, PHLPP1, FHIT, DCAF6, TMCC1, RPL30, TTC7A, FARP2, NKTR, YWHAG, VPS13B, DAP, TBL1XR1, MYCBP2, RAP1GAP2, FTL, PPP1R18, TUBA1B, KLHL25, LMO2, ZNF160, NRIP1, IFNAR2, NAA16, VPS13C, HIPK1, BHLHE41, UQCR11, ATP11A, SIPA1L2, CMYA5, ZBTB16, BMAL1, ARHGAP18, GOLGA4, HEATR5B, HSPA8, MAFG, ADCY7, WDFY3, GLDN, IER3, ABL1, CCDC59, SORBS1, MORC3, UBE2E2, IL18, SUGT1, SUMF1, TENT2, SLC1A2, CLYBL, CCSER2, TMSB4X, ATP11C, NAA50, URI1, ANK2, IL17RA, CCDC50, XPO1, TMEM176B, NIPBL, MPHOSPH9, LYN, PARP4, ITGB3BP, VSIG4, HLA-B, ANKRD44, PACS1, TANGO6, EIF3H, ATP8B4, WWOX, SLC38A2, TARS1, MSL1, HCLS1, LRRK2, IL10RA, HEATR3, SCARB1, CNTRL, DHDH, CCT5, ACVR2A, ZFAND2A, RELCH, DARS1, AIDA, FGD2, SCFD2, BNIP3L, SPIDR, TRAPPC9, HAUS3, CD4, PIK3C2A, ATAD2B, PTPN14, PKNOX1, EEPD1, IGF2R, AHNAK, PPP1R10, CHLSN, TMEM65, SAMHD1, IFI16, FAM193A, RBMS1, ATG5, CCDC7, INTS6L, MARCHF2, N4BP2L2, PRRG4, RYBP, RPS6KA2, SOS1, RPLP1, MYOF, TNFRSF1B, MORF4L2, PUM3, EIF2B3, SPATA6, CFAP97, PWWP3A, PLEC, METTL21A, PPP6R3, KTN1, SLC8A1, FAM114A1, PMVK, CASP5, HTRA1, EEF1G, MMRN1, RSL24D1, DUSP16, SDK1, CLIC2, AGO4, ATXN1, PFKFB3, WRN, CRK, RANBP3, PPP4R3A, NUMB, TRAF2, MBNL2, PDS5B, ABCC4, LHFPL2, FMNL3, ARHGAP22, PIK3R5, MS4A14, KDM4B, RPS9, TMPRSS9, LRIF1, C1orf56, ATP9B, POLB, ABHD12, CECR2, CEMIP2, NKAIN2, TICAM2, RNASET2, TRPM2, CARMIL1, HERC1, TARBP1, GNA15, RPL8, PICALM, UBE2D3, ADGRG1, COX6A1, ANKDD1B, GPR65, MNAT1, MVB12B, COPA, NUDC, NUFIP2, IFI44, PTPN1, SOD2, HAVCR2, PARP9, AVL9, GOLGB1, NUCLEOLIN, CHD1L, AP4B1, KIRREL3, GIT2, NEDD9, PTGDS, NR2C2, TASOR2, TMEM156, MYO1F, OLFM2, FMN1, RNF185, MCCC1, OAZ1, MRPL18, CELF2, TLR4, B3GNT5, SIRPB2, DGKE, TRIM22, RIPK2, YARS1, NASP, TYROBP, PARP8, KNOP1, PTGES3, PTPN18, CPVL, RANGAP1, OCIAD1, ERC2, EIF3F, SHTN1, SUCLG2, MACROH2A1, RPAP2, SEC14L1, TBC1D16, ARHGAP25, LPP, ARHGAP12, TECR, IRAG2, APMAP, KATNBL1, E2F3, DNTTIP2, ANAPC16, TMEM163, EPSTI1, CC2D2B, ZDHHC14, BCO2, TGFBR1, HDAC4, EPN2, CD2AP, TMEM230, MAPK14, CHD9, FAU, KCNK13, PARVG, PRR14L, RPL36, TPST2, CARS1, ASXL2, PAK1, RESF1, SIPA1L1, MARCHF1, NLRP1, UBE2B, FNDC3B, TMBIM6, TNFSF10, DOP1B, LARGE1, RABGEF1, DYNC2I1, XYLT1, ZBTB1, SH3TC1, NSD1, SLC39A12, DCAF7, PCNX2, CERK, DPYD, TMC4, TNFSF14, SRRM2, RPL21, PRKRIP1, VAPA, SPEN, UACA, LY96, WAC, ANKRD36C, GUCY1A1, WIPF3, MLH1, TACC3, ATP5MG, SH3PXD2B, RERE, FARSB, NUDT9, EHBP1, PPARGC1B, ADGRB3, SMG6, ANKAR, KHDRBS1, OSBPL3, SMAP2, SLC7A5, GPHRB, HNRNPDL, TYW3, POLG2, TNS3, IARS1, NADSYN1, FGGY, LRRC23, LIMK2, ERCC6L2, KIAA1328, FARS2, PFN1, WDR26, MSN, FTCDNL1, PARP14, AKNA, EMID1, PIP4K2A, SMAD3, SSH2, SLCO2B1, NEK11, FKBP5, EIF2AK2, TPTEP2-CSNK1E, SP140L, ZNF346, MXD4, CST3, GDAP1, H2AC6, SUMO2, LRP1B, DYM, AFF3, PRKACB, RAB3IP, EXOC2, ITPR1, RPS29, PTPN2, RNMT, ITGA5, NIN, SLC2A5, SLC4A7, MMS22L, FXR1, DNAJB1, DEK, MYO6, ATP6V0B, YTHDC1, KDM2A, FERMT3, FKBP4, NABP1, CCT2, RPS13, GSN, NGRN, ZNF292, BRWD3, RUNX1, SPATA13, VASP, WIPF1, HBP1, EHBP1L1, STRN3, NLRC5, ST6GALNAC3, MTSS1, HDX, CARD8, RPL18, FBXL5, CCDC81, PPP1CC, ELOVL5, HMGXB4, PNPLA6, ARID1A, AMPD3, POLR2J3, DNAJC7, TFCP2, FAM228B, TMEM87B, APBB1IP, RSU1, SERGEF, POU2F2, EIF4E, ZBTB21, ARHGAP5, HMGB1, SET, ILF3, CBFB, HERC4, LSMEM1, ZNF24, KBTBD12, TOGARAM1, IFRD1, SQSTM1, MX2, RUVBL2, TFRC, ALPK1, INPP4A, VOPP1, BANP, DHTKD1, EML4, PCED1B, TET2, UBA52, SNCA, TMX2, NDUFB2, CPED1, CTSC, ANOS1, SLC25A53, TRIM26, UNC93B1, QKI, ATP6V0A1, FMR1, DBNL, LRMDA, DIPK1A, ABHD3, RHOQ, SPTLC2, KLF3, TMEM178B, UBC, NUAK1, MICOS10, PHF8, ZNF106, CAMK2D, CD163L1, IRF2, MEF2C, FGD4, PSMA1, EXOC6, TLN2, PRDM1, ALMS1, YWHAH, AHSA1, ZNF618, CEBPZ, SLC3A2, MRC1, SIRT6, MACF1, PRKAG2, SRP14, OGFRL1, ADGRG6, PRNP, APOE, TGOLN2, IQGAP1, DNAJA4, NAA25, HDAC9, PALD1, HSPA1B, LCP2, CDC42SE1, AFF4, SRGAP1, MLKL, TSPAN14, USP53, BDP1, ARL8B, SETX, MAST3, PHC2, SIRPA, CYFIP1, PRKCB, RGL1, AKAP9, LRPPRC, MBD4, UTP23, ARHGAP26, USPL1, RPL35A, PNRC1, MPRIP, L3MBTL1, DENND1A, SYT17, HSPA1A, NKRF, RBPJ, MTUS1, JUN, DENND5A, FOXN3, IRAK3, SRGAP2, CIITA, RPL34, DGKD, PRKD3, PIK3AP1, DYNLL1, P2RX7, CTTNBP2, KCNQ3, CCND3, ARB2A, APP, RPL27, SLC44A1, EGLN1, RPS24, SAMSN1, RSRC1, RALY, SIGLEC10, SLC2A9, CEP85L, PRAM1, CLEC19A, HSPB1, CD93, MTMR2, NT5C2, ADGRE2, SEPTIN7, CYTH1, DIS3L2, TPT1, PACSIN2, SLC49A4, DPH6, LDLRAD4, SUSD6, HS3ST1, C3, UBR3, KAT6A, FEM1C, ARHGAP27, EIF4G3, RNF13, PAPOLA, IKBKE, IMMP2L, MECP2, ASB3, RAB21, RPL39, EXOC4, CALCOCO2, ZEB2, UBE2F, HLA-DRB5, GALNT10, SH3RF3, XXYLT1, IER5, DSCAM, ELAVL4, AUH, ARF1, GPBP1, MKNK1, GPI, PARN, AHCTF1, SBF2, HAUS2, SOCS6, TRAF6, TANK, SLC11A1, DENND3, TRAF3, EFCAB13, MGST3, LPAR6, GPHRA, CD226, FOXP2, STIP1, WNT5B, AKAP10, SCAF4, ITPK1, PSAP, SYNDIG1, TAOK3, MARCHF6, PPARD, RASSF8, ULK4, DDX3X, ZKSCAN1, TBC1D1, SEM1, EVL, SAMD4A, SLA, SLIT2, KDM1B, HRH2, DLG1, WDFY2, ENO1, PIK3CB, BIN1, SHOC1, MYO9A, GCC2, GAS6, TENM4, CEBPD, INTS6, AEBP2, SLC5A3, COA1, TRAPPC10, R3HDM2, TOP1, RPS28, TBXAS1, PNN, HAMP, CERS6, MT3, MRTFA, TXNIP, PRDM11, RIN3, IRAK2, TUBGCP3, SIGLEC1, ANKS1A, TNPO1, HSPE1, B2M, DNAJB4, NFIC, PLA2G4A, IBTK, SSBP2, PCBP1, G3BP1, RAPGEF2, DOCK11, PIM1, SP100, TAF7, OLR1, GPR160, SPP1, MAN1C1, MTOR, CSF1R, GAB2, PAG1, GLS, ARHGAP35, KLHL5, INPP5D, CHSY1, SCAPER, KLHL28, UBE2D2, FAM168A, TSPYL2, CEACAM21, PTPRM, STAT3, ATP13A3, CCNH, GFM2, SFMBT1, RPL10, CCDC194, GAREM1, AP1B1, SUFU, PREX1, SRGAP3, NCKAP5, SIL1, DNAJB6, RAB5C, ARID3A, ILRUN, SRGAP2C, CHN2, ERCC8, ZNF609, FBXL4, CWF19L2, FBXL14, RAD51B, FLVCR2, TLR6, TBCD, SH3BGRL, CWC22, RGS1, PPP1R15A, B4GALT5, SEC63, MLXIPL, SLC25A19, RANBP9, KMT2E, BID, SETDB2, ARHGEF6, ZNF280D, DOCK5, GATM, GAS7, SLC2A3, ADAM28, AP3B1, CCNI, PLAC8, NOL7, DENND6A, FEZ2, BMP2K, ZRANB1, MERTK, TRERF1, ATR, PEA15, LRIG1, TLR10, STK38L, PCBP2, SFPQ, CKB, ZFYVE9, DDX3Y, CHKA, ACTB, GSTM2, GIPC2, IRF2BP2, TCP1, ACACA, PRPF40A, MAP3K20, TRIO, FAM110B, FKBP15, CPLANE1, MSR1, PPM1L, GOLGA8A, GAB3, GKAP1, VWA8, MBOAT7, CERT1, YPEL3, SERF2, PSTPIP2, SPINDOC, WDFY4, CCT4, MAMDC2, MLXIP, NCKAP1L, DPY19L3, PRP4K, TBC1D14, PRKCH, FBXW8, RABGAP1L, ASCC3, LY86, ETNK1, TMEM176A, HPRT1, PPP2CA, MCM9, RPTOR, HSPA6, FYB1, CD300A, LRRFIP1, RPL41, GNG7, RNF130, UBE2H, PMS1, TLR2, SPATS2L, SEPTIN6, SND1, L3MBTL4, ARSB, ENOX2, HSPA9, MAP2K1, KCNIP1, FRMD4A, KLHL6, HERC2, RASSF4, PIGL, VRK2, NFKB1, UIMC1, TENT4B, SLF2, ANKH, CPE, MAP3K8, TBC1D9B, HS3ST4, KHDRBS3, ATXN10, RPL37A, PIK3CD, GGNBP2, LCORL, CFAP161, EI24, MTHFS, ATP1B3, LRRK1, IL4R, ANKFY1, SERPINB9, MAML3, TYMP, HIKESHI, KDM3A, HNRNPU, AUTS2, HLCS, SP110, ANKRD36, RBM39, ATP6V1B2, DUSP1, STAT1, PSME4, BCL6, CCNG2, XPO6, ATP5F1E, C1RL, USF3, RIN2, H3-3B, ACSL1, FNIP1, DCAF5, CRYBG3, WASF2, MTR, ZNF217, TAF1D, TYW1, GMDS, DAAM1, FCGR2A, ARL17B, OXR1, PPP3CA, SLC12A8, NEDD4L, DENND11, PCBD2, TASOR, RB1, SARAF, CD163, CD81, ITGA9, CUL1, FNBP4, COMMD10, RAB27A, PM20D2, HSPA1L, FCHSD2, CNTLN, C3orf70, CEBPG, AOPEP, RPS27, SLC25A13, MRPS6, VSIR, KIAA0319L, SRGAP2B, HIVEP2, FAM135A, MAML2, ALPK3, TGFA, HSP90AB1, CHD6, PTMA, SLC25A37, SLC39A11, OFD1, ST6GAL1, SELENOW, YEATS2, GRB2, FUT8, PPP2CB, RUBCNL, HSPH1, NKIRAS2, USP24, SCLT1, KLHL2, ACER3, ROCK1, DSE, RRP1B, ATP5F1B, TSHZ1, MOB4, DEDD2, PBRM1, OOEP, PPARG, DYRK1A, RNF213, SCMH1, TM2D3, STRBP, SLC66A2, SEC23IP, TTC17, HEBP2, NEK10, CRYAB, CCDC117, RHBDF2, RPS14, SORT1, PTPRG, DISP1, PNLDC1, ERICH1, TPK1, UBB, CLIP2, PPP2R5C, FOS, PRKD2, CCT3, KCNQ1, ATP2B4, SLC9A9, CTSZ, CSNK1G2, CACNA1A, NOP58, KATNAL2, LIMA1, CAST, PADI2, ARHGEF12, HIVEP3, HOMER3, MAP2, P4HA1, MBD2, DHRSX, TRIM38, STX8, RCSD1, GCNA, SHPRH, CCL3, CTSH, NLN, ELP3, PRKN, RAB4B, SLC11A2, HSD17B12, CEP192, PLCB2, CNOT6L, KCTD12, ACSL4, RASGEF1C, SLBP, HSPA4L, BAG3, CTSB, NOL4L, DTX3L, NPIPB5, UBR2, CSF2RA, PLEKHA2, TMEM131L, ITFG1, IGSF21, MX1, SIRAL2, SCARB2, DNAJA1, ETV6, NOP56, PEAK1, CKAP5, BCAP29, KANSL1, SP140, RHOH, PGCKA1, ZNF83, NUCB1, ZNF75D, KANTR, BABAM2, DOCK2, HK1, ZFAT, GPN1, ANKRD22, HCK, SIN3A, HSPA4, PNPLA8, PTPRE, TSEN15, TFEC, TRAPPC12, DMXL2, CCK, ARMCX5-GPRASP2, CACYBP, ELL2, ZNF780B, ATF6, SKIL, GABARAP, PKD2, AK2, JUND, SRSF11, MKNK2, EDEM1, ZNF33A, ATP2C1, CHST11, SDCBP, CPM, PPP3R1, CA8, TMEM51, NSRP1, ATP6V0C, MLH3, EIF1, IL6ST, RPL9, HSP90AA1, UBQLN1, PID1, USP4, ZNF706, TCEAL9, UTRN, UBE2I, ANKMY1, RAPGEF6, ITPRID2, USP25, COXFA4, ARID5B, CALM3, RPS19, DST, BIN2, FAR2, TSC22D2, TBC1D8, YY1, JAK2, MAP4, EEFSEC, LONRF3, PPIP5K2, CHCHD7, TIMM23B, FAM20A, RSRC2, STAU2, ETS2, C9orf72, IKZF2, C17orf67, RNF144B, IFI44L, PPA1, TAGAP, KIF26B, CD63, TLR5, F13A1, EIF5, ICAM1, CNOT2, TACC1, EPS15, CCNY, PHF11, SACM1L, FAM107B, BMI1, TMEM243, NIBAN1, MDN1, FAM149A, PLVAP, DOCK3, NAIP, TMIGD3, ST13, BLTP1, PLCL2, DDX60, TRA2A, SNAP23, BACH1, ALOX5, HSPD1, SLC1A3, SLC20A2, CASP1, HP1BP3, NOTCH1, GPD2, CCT6A, DDX60L, ARHGAP20, RPS6KA1, MFSD1, EPB41L3, RNF149, TLR1, PRMT2, MILR1, ABI3, ACP3, IKZF1, CMKLR1, GPC5, CHSY3, LCP1, TENT5A, KDM5A, BAZ2A, OPA1, ENTPD1, SAMD9L, HNRNPA2B1, IL21R, PLEKHA5, HMOX1, ZMYND8, USP10, TRA2B, STK40, UBAC2, PLOD1, PDE4DIP, MICU3, JAZF1, SSH1, KIF2A, OTULIN, AGK, RAB28, HIF1A, CCM2, SLC16A3, MCU, MLLT10, PLSCR1, CDKL3, CCDC66, VGLL4, INTS10, SCIN, CGAS, HIBCH, TAB2, CSF3R, SLC25A12, STK3, SKI, KLHL24, CHORDC1, PRKCE, ERCC6, PROX1, CD83, CSGALNACT1, ATP6V1C1, SETD5, ENSA, PIK3R2, SAMTOR, STOM, MIB1, RREB1, HSBP1, MAT2A, ABI1, ZNG1A, UBASH3B, PDK1, CYSLTR1, SOD1, IDH1, AGTPBP1, UGGT2, CLK1, PKDCC, ADAM32, IPCEF1, SON, SPOPL, NFAT5, PPID, RPS15, ARMH4, MYLK3, RPL13, PHYKPL, AOAH, CCT8

Column: pnas.2300052120.sd03.xlsx-MOL-GeneId; pnas.2300052120.sd09.xlsx-MOL-GeneId
Caption: Dataset S03 (XLSX)  Click here for additional data file
Genes (1025): PCDH11X, SEL1L3, ARHGAP24, PHACTR3, IGSF11, PLEKHH2, ACSS2, GPR137C, USPL1, UST, SNX30, CD63, RPS21, KIRREL3, ABTB2, MTMR7, ZDHHC20, TRAPPC10, AHSA1, TBCK, DAPK2, LRRC63, TUBA1B, GABARAP, KIF19, LPP, SLC5A11, GAREM1, HSPD1, HSPA6, IRF2BP2, FAM53B, KCNT2, ARPP21, XYLT1, CSMD3, SPTLC2, ZDHHC11B, PXK, CAP2, PREX2, SARNP, ADAM19, SPATA13, SOX8, TPT1, ATP5ME, SORCS1, ZZZ3, MMP16, GPR75-ASB3, CNTN3, RSRC2, P4HA1, EEF1AKMT2, LRP2, PPP1R21, AMZ1, PDE3B, COX6A1, DNMT3A, CCDC50, DGKB, UBE2W, MEGF11, CEP85, UBB, YWHAB, PMVK, CLDN11, UBE4B, ARHGAP22, HTRA1, SLC25A48, BCKDHB, WASHC4, CELF2, PSMA1, AUH, GALNT13, CD81, FHIT, MIB1, B3GLCT, HSPA4L, TMEM117, CLEC16A, ACSL3, BCL2L14, SELENOP, ARAP2, SETD7, TBC1D12, HSPB1, ATXN10, MYO1E, GNG12, STK32A, COX7A2, RAB11FIP4, BRINP1, TRA2B, AHCTF1, VPS35L, TUT4, RPL7A, SCN3A, NUP42, LRRC7, RAP1GAP, RECK, HSP90B1, L3MBTL4, TM7SF3, SPOCK1, EIF1B, TENT2, MOB4, MRPS6, TET3, TAFA5, HSBP1, ATP2B1, CTNNA2, CMYA5, OSBP2, DBI, HDHD2, DSTN, MIGA1, CIT, FAM169A, ATP10B, LHFPL6, TNS3, SOX5, ITPRID2, ZNF106, NICOL1, MAP2K4, PMP22, ZFAND2A, ADIPOR2, CTNNA3, SH3PXD2A, HUNK, ARHGAP5, ESRRG, PDZRN4, C1orf122, SCRG1, HNRNPU, LRP1, CAMK2N1, JAKMIP2, PDZRN3, RPL24, C17orf67, C1orf56, LIFR, JUND, MYO5A, PGK1, FAU, ANKRD36, SLC2A13, CRADD, SEMA5A, UBC, TECPR2, ATXN1, TAF7, RPL13, FTH1, SPATA6, SEC14L5, ELOVL5, NECTIN3, PLCG2, ANKRD36B, LHFPL2, CADM2, BHLHE41, ZFPM2, JAKMIP3, UQCRB, APOD, CALD1, SEPTIN4, CCT2, ENOX1, PPDPF, HSD17B3, FGGY, OPHN1, TOGARAM1, RPS15, COX7C, PCDH9, DYNLL1, CPEB4, PIP4K2A, RGCC, TSGA10, MORF4L2, SFRP1, PIK3C2B, GOLGA7, CCK, EHMT1, ATP5F1E, GPNMB, PLAAT3, HAUS2, BABAM2, HSPA4, PALM2AKAP2, TUBA1A, RPS6KA2, PLCL1, GAS7, ATP9B, KLF12, MTERF1, GYS1, SRPRB, EIF4A2, SLC35D2, NAV3, BBS2, PAPOLA, PTK2, SGMS1, ZMYND8, SUMF1, INSR, MRTFA, OSBPL3, CHL1, KCNB2, SIPA1L1, JUN, ATP1A1, TMEM98, SPARCL1, BCL2, RAPGEF5, DGKG, IQCK, RPL8, KIT, LRRC1, RAD51B, GREB1L, FAM171A1, ZNF365, NUDC, CLU, ADAMTSL3, FOS, PTPRG, WASHC5, MVB12B, PPP3R1, IWS1, ITPR2, CST3, SESN1, SLC7A5, LRRC8D, ADARB2, ZBED5, SEPTIN7, GARNL3, KDM5A, GPR17, ZNF652, SET, DMAC2L, LDHB, YAE1, CHST11, TRPC4AP, HSPA1A, SEMA6A, GABRB1, TRPC1, PCDH10, TRAK2, ARL4A, SPECC1, RPL41, HCN2, PPP1R15A, PRKCA, GIPC2, IFI16, CWF19L2, HSPA9, TAFA4, QDPR, DIPK2B, NRGN, CALM3, MICU1, HMGB1, CERS6, FOXP1, NEBL, TLCD4, SUGT1, TMEM144, RAPGEF6, ITM2C, PDE4DIP, PLCB1, SLC22A17, RPL15, CYFIP2, RPL34, YWHAG, CAMK2G, RPLP2, MAP1A, GSN, INVS, MAML2, AKAP6, ABI1, FKBP4, ACTB, CDH8, TMEM108, GET1, ATP5PF, RPL18, TTLL5, STPG2, SAMD12, KCNIP4, PNLDC1, PTGDS, EIF1, IQCJ-SCHIP1, SERPINE2, TRPM6, HSP90AB1, SYT1, CPE, LDLRAD3, PPP4R2, BICRAL, CLVS1, MARCKS, SLC4A8, ADD1, RABGEF1, TMEM14B, CHD1L, TTC7A, GPM6A, RPS13, COXFA4, OPA1, TOM1L2, TP53TG5, DPYD, PPP1CC, PDGFD, HSPE1, GPC5, TUBB2B, DNAJB4, PPFIBP1, ATP11A, DPYSL5, PITPNC1, ADAM23, IER5, ZNF516, SLC25A5, GAPDH, SEZ6L, RPL11, ARHGAP42, SKIC8, DNAJB6, RAC1, ANK2, HSPA1B, SDK2, MOB1B, CD22, ATP8A1, TPTEP2-CSNK1E, TRPS1, CLMN, MTREX, TFEB, NAA16, RASSF4, NTM, CBR1, DNAJA1, KCTD7, SEC62, PCDH11Y, SIRT2, OTUD7A, PCDH15, KIAA1328, ANKRD18A, DTNA, TMA7, LMO4, PROX1, ZNF280D, FGF12, NUCB1, PPM1H, CCDC122, SLC1A2, SEPTIN8, GCNT1, CRYBG3, SLC13A3, PMP2, EVA1C, MPZL1, PDK4, RESF1, OAZ1, CRPPA, WASHC3, ADCY8, PLIN3, PCDH7, WHRN, TCF7L2, RPL3, TCP1, PPP2R2A, ITM2A, CCT4, SAMD4A, ACSL1, TAOK3, SYNE1, MAP2, ABCA6, HS3ST5, TRIO, SLC38A2, DNAJC6, ATP2C1, CCT3, RIMS2, HSPA12A, CDC14B, BCAN, ST18, NCAM2, SLC38A1, ARMH3, SERF2, REPS2, GRIA2, ATF7, ADAMTS18, ENOX2, PDE10A, LUZP2, TASOR, HS6ST3, GRIN2A, PPP1R12B, ZNF708, RPL17, DOP1A, SLC6A1, SOD1, ME1, EFHD1, QTMAN, HBS1L, SELENOT, BEX3, C18orf32, PPFIA2, PALLD, RNF220, ST3GAL6, AHI1, LRRC8B, PID1, DGLUCY, DCAF8, KDM6A, GRIA4, AOPEP, NRXN3, ZUP1, SETD5, ABHD2, RPL38, EEF1G, RYR2, TCEAL7, GLS, FHOD3, C10orf90, IGSF9B, RO60, PCSK6, TLE5, RPL37, DOCK5, BACE2, NPTX2, CALM1, NALCN, RPS23, ITGA2, ZNF875, CHKA, JAZF1, H3-3A, COL11A1, CTNND2, RANGAP1, TDRD3, RPS27, OSBPL6, EEF1A1, KLHL32, FRMD4B, KCNAB1, CRYAB, PPP2R2C, CORO2B, KCNMB4, BASP1, RAP2A, RPS8, ATP5MC2, LSS, ASAP1, PLEKHH1, DARS1, BAG3, ARRB1, ITGB8, SELENOK, LDB3, SGK1, ZNF24, SH3GL3, DSCAML1, NCAM1, GOLGA8A, NEO1, GATM, DNAJA4, DBNDD2, MAGI2, MRPS28, UBL3, ATP5F1B, SNAP25, FNIP1, CALM2, PCBP1, ZBTB16, NRIP1, RPL37A, TMEM132B, ZC3H11A, DIP2C, FKBP5, ASPA, LUC7L2, FXYD6, PPID, SORBS1, TOB2, AGMO, RBM27, DLGAP4, SPTAN1, TUBB4A, KCNH1, FIP1L1, FAM124A, PTPN11, SNX19, PTPN4, ATP6V0C, HECW2, YBX1, NKTR, DLC1, DYNC1I1, VRK2, LIPA, KIF6, TVP23C, CACYBP, GUCY1A2, PRKD1, SLC60A2, LRP1B, HINT1, TOX, TASOR2, SRSF2, PRKN, NRXN1, ZNF804A, DPYSL2, EIF5, MTUS1, ATOSA, BCL2L1, GNAL, TBL1X, EEF2, FYN, MOBP, CACNA2D1, PDZD2, PLOD3, NOL4, CHN2, PARD3, RPL35A, PGAP1, ATP6V1G1, ELMO1, FAM13B, TECR, AGTPBP1, PAQR8, PDE1C, LSAMP, ADGRL3, DAAM2, ANLN, EPHB1, LGR5, GALNT15, SOX6, TPI1, HNRNPH1, NEK1, ATCAY, ASTN2, ABHD3, DNAJC7, LRRTM3, BMPER, MAGI3, NASP, MCU, GPR158, SLC24A3, TSPYL2, PRIMA1, DSCAM, S100A1, NUDT9, HSP90AA1, NPAS3, THRB, RETREG1, ZNF536, DIPK1A, UBE2V1, AMBRA1, BTD, DPP10, RPS24, RPL19, BMERB1, EID1, ST13, FTL, HSPA8, PRKX, ZFP36L2, SVEP1, BRINP3, PPP2CA, TCF7L1, MTSS2, RPLP0, MACROD2, RNASEK, PPP1R16B, OLFM2, SORCS2, LHFPL3, TIAM1, SNAP23, XPO1, GLDN, ACSBG1, CAMK2D, YY1, CYCS, TACC1, RPL39, CHLSN, PLPPR5, ARL6IP1, BRMS1L, ZSWIM6, CCT6A, PPP3CA, CHST3, GRIK2, RPS27A, ZC3H6, SYNJ2, KAT2B, ELF2, PTMA, CSGALNACT1, SLC22A23, ARMCX5-GPRASP2, NDRG1, RNF130, AFAP1L2, KNOP1, SAMTOR, TNR, KCNS3, SH3RF3, PRR5L, FGF1, NKX2-2, NDE1, CNDP1, NCOA7, SAMD4B, CILK1, SELENOW, SNX29, RBAK-RBAKDN, MAP7, SLC12A2, ERCC6L2, RPLP1, BCAS3, CHORDC1, POLR2F, RAB3IP, TMBIM4, RELCH, ATRNL1, NOP58, HELZ, FAM110B, SAT1, APLP2, PPIA, ZNF638, SCD, TMTC4, ADAM12, SOX4, AKNAD1, TRHDE, LRRTM4, SLIT2, DYSF, SRP14, HNRNPK, RASGRF2, CA2, TRPC5, DNAJB2, WWOX, AIG1, GSTP1, BEX1, HERC4, NSD3, ATP6V1C1, MDGA2, FMR1, PACS2, PRRG1, SLC39A11, CLK1, AFDN, PEBP1, CAPN3, IGF1R, TMPRSS9, WDFY3, DENND11, KCNQ3, TMEFF1, CPLANE1, SPECC1L, ELAPOR2, ZNF254, C1orf21, CTIF, FRYL, EIF4A1, RUNX1T1, CTNNB1, CYTH1, SHROOM4, SEPTIN2, HMGCS1, FBXL14, NLGN1, ANKRD36C, RBMS3, MRPL18, RPS2, EIF4G2, DNAJB1, ZNF83, TTLL11, KLHL25, SRGAP1, PRH1, JAK1, RPS28, UCHL1, TIMM23B, DIPK1C, CFL1, SGCD, INSYN2B, C1orf198, DNER, EML1, CRB1, PALS1, TANC1, COL9A1, THY1, MARCKSL1, H3-3B, CCDC144A, TENT5A, MAN2A1, DAB1, PRICKLE1, GPHRB, RPL30, NACA, PTPRK, FAM171B, SHLD2, SHTN1, CACNA1D, SORT1, RPS25, GNAS, MEIS1, PCNX1, SYNDIG1, NOP56, ELOB, SLC35F1, SLC5A3, PPM1B, PGRMC1, MTCH1, INSYN2A, RPL9, GPBP1, GPHN, SRSF3, UACA, PIEZO2, ARHGAP23, PACC1, CNTN1, MAL, NKRF, OGA, RUVBL2, RPTOR, MAGEC3, IL17RB, CERT1, PCSK1N, PARP8, SCAPER, FXR1, RFFL, PDXDC1, KIAA0930, GCLC, SAMHD1, ARHGAP12, ABCA8, TRIM59, SESN3, RPL32, OPCML, VCAN, KLHL2, SERPINH1, CYP51A1, ACTG1, LTBP1, KIF5C, GCNA, MXI1, KAZN, TCEAL9, EPS8, AGPAT4, NRG3, CERCAM, HSD17B12, TMEM163, RAB30, HEATR5A, IKZF2, KCND2, UVRAG, DMD, HERC1, FMO5, SRPK2, FMNL3, HNRNPA2B1, DOCK9, LARGE1, TSPAN7, MCF2L2, HIBCH, GALNT6, CDH10, COX4I1, CCT5, KLF9, HSPH1, SLC39A6, SPART, TTC17, PTPRZ1, EPHA3, AHNAK, BCAS1, CALR, MIF, PLEKHA6, LMF1, TMSB4X, GRAMD2B, OLIG1, FGFR1, SOX2, RPL10, GNG2, BRD2, ZFYVE16, COP1, WDPCP, PTPRO, ZNF146, DLGAP1, PRDX1, SH3TC2, STIP1, PWWP3A, MYO1D, UBE2B, RPL28, ERBIN, KLHL3, CPOX, PTGES3, ASB3, CDK14, RPL36, TENT4B, IQGAP1, MTURN, ACAD11, MAP3K5, RPL26, PCSK5, ANKHD1, TBPL1, GRID1, APP, ECPAS, CNP, PDIA6, ETV5, PFN2, NRCAM, SEPTIN10, ADAM17, APOE, ARMH4, TRAPPC9, PFN1, RUFY2, RPS14, MYO18A, ILRUN, TMEM165, TLE4, TNS1, CBFA2T2, DCC, DIPK2A, FTCDNL1, SNX3, SLC9A9, CSMD1, SQSTM1, LRRC4C, MINDY2

Column: pnas.2300052120.sd03.xlsx-NeuL4I-GeneId; pnas.2300052120.sd09.xlsx-Neu_L4_I-GeneId
Caption: Dataset S03 (XLSX)  Click here for additional data file
Genes (379): ASIC2, BCL2, SELENOW, PRKAR2B, REV3L, CDH20, HSP90AA1, RYR2, NBAS, ST7, OSBPL3, SPTBN4, KLHL29, YPEL3, OPCML, TTC39C, CACNA1B, CLEC16A, PTPRN2, HECTD4, FRMD6, GALNT18, TAFA2, DYNC2H1, SNTG2, MACROD2, BEX4, SLIT3, RELCH, CPEB4, TMEM59L, COL21A1, FOS, RPS27A, TENM2, NEDD8, DYNLL2, SEPTIN11, COX5B, MLLT3, PDXP, SHISA9, DYNC1I1, CCK, NRN1, UBE2W, NCAM2, TASOR2, MOB4, USPL1, SORBS2, BRINP3, LMO4, PEG3, CCND2, CDKAL1, CADPS2, ARL15, TRIB2, FGF12, HTR4, TMEM132D, EID1, APP, IPCEF1, TMEFF1, UQCRH, OXR1, ZFAND5, PJA2, NRG1, EGR1, PDP1, RNF11, YWHAH, ID2, TNRC6B, AK5, CAP2, ANKRD30BL, CFL1, BEX3, SYP, ACTB, CLU, NECAB1, TMEFF2, FAM13A, CEP192, DYNLL1, SNCB, HOMER1, WSB2, FTH1, TAFA1, RNF144A, CSMD1, SCN9A, NOS1AP, HRK, TSPAN7, FBXL14, RPL18, ISCU, SYN3, CKB, DIPK1A, LSAMP, OLFM1, HMGB1, NEK1, DCLK2, CA11, PRNP, PEBP1, SARAF, SYT4, HSPA1A, HSPA1B, SCG5, VAMP2, SNAP25, MORF4L2, BBS9, SATB1, UBA52, DNAH6, CNTN3, SPRED2, CERT1, CHORDC1, CDH18, BEX2, ITM2C, ST6GALNAC3, NDRG4, DNAJA1, SEZ6L2, ACTR2, INPP4A, HTR2A, RPS27, TTC9B, ALMS1, GRIP1, SV2B, AOPEP, HIVEP3, KALRN, BABAM2, SYNGR1, PDE10A, SLC1A2, SCG2, PCDH15, HSPA4L, COL12A1, PLEKHA1, ANKRD18B, PHYHIPL, HSPB1, SOD2, FTL, HSPE1, NEUROD6, CTXN1, RPLP1, HSPD1, ETV5, ST6GAL2, ADK, GABRA1, SCAI, CACNA1C, CACNA2D3, MSRA, SCAMP5, ST13, TAFA5, CFAP299, AGBL4, FBXW7, UBE4B, CDHR3, IDS, HINT1, DGKB, TUBA1B, GABBR1, RPS25, DPYSL2, SET, ARFGEF2, CNTNAP5, PTGDS, SIDT1, AFF3, CALM1, COXFA4, GAB1, TMEM117, STX8, ZFPM2, MGAT4C, ARID1B, WSB1, MYRIP, PCSK1, NFIB, UBAC2, RPL37, MORF4L1, UBR4, COX7C, BMERB1, KCNIP4, TJP1, NUDT3, LINC02210-CRHR1, DNAJB1, DNAJB6, FAM131A, TMSB10, PFN2, MAPK10, RPL41, EIF1, HSPA12A, ANKRD36B, ZNF483, MARCKS, NALCN, DLGAP2, ANO4, NALF1, FXYD6, RPL28, EPB41, CCDC3, CBX6, ARHGEF28, MT3, ZDHHC11B, PHLDB2, RPS23, LRRTM4, RHBDL3, TOMM20, PACRG, JUND, STXBP5, FAM204A, ARPP19, SLIT2, HSPH1, PPP2R2B, ZEB1, KCNH7, ENO2, STX1A, DOP1A, AP2M1, ANO5, ADD3, DGKG, MYT1L, CALY, YWHAG, HNRNPH1, FAT3, PRKAG2, UST, DOCK9, NRGN, TMTC1, TMA7, CRPPA, FGF14, FMR1, GABARAPL2, SELENOH, CACYBP, TSPYL1, SCN1B, LINGO2, RPL32, DNAAF9, CCNI, NUDC, ARMC9, SEC62, MCTP1, RNASEK, KSR2, ARL6IP5, RPS28, DIPK2A, NGRN, STAU2, SLC1A3, ATP2C1, GABARAPL1, SYT11, H3-3B, COBL, JAK2, ACTG1, BEX1, RBFOX3, POLR2J3, ETV1, ATCAY, SLC38A2, RAPGEF5, SEPTIN7, LHFPL6, NCALD, CTNNB1, DSCAML1, ATP6V0C, R3HDM2, SMYD3, RBFOX1, THY1, NPTX1, CALM3, FKBP4, ANK2, CHML, SLC25A36, CALM2, PTMA, SEMA5A, ATP5ME, PIK3R1, HMGCLL1, UNC80, SPRED1, CDH22, PPP3R1, SLC12A5, EEF1A2, GABARAP, PRKAR1A, WBP2, MAN1C1, OAZ1, SKP1, RPL13, CNPY2, TASOR, HECW1, HSP90AB1, LUC7L2, LRRK1, KIF5C, MRTFB, HSPA8, STMN1, NUCKS1, KCNAB1, TLE5, MRTFA, DNAJA4, BASP1, NUAK1, KIAA0408, MED12L, RPS15, KAZN, MAOB, SHC3, CHD6, EXOSC6, EIF1AX, PTPRT, ZFYVE28, SERINC1, RGS4

Column: pnas.2300052120.sd03.xlsx-NeuL4II-GeneId; pnas.2300052120.sd09.xlsx-Neu_L4_II-GeneId
Caption: Dataset S03 (XLSX)  Click here for additional data file
Genes (252): TMEM179, NEUROD6, FBXW7, NPDC1, MAGI1, BEX4, GOLGA8B, ARFGEF2, STAU2, TBC1D5, CACNA1C, CADPS, WSB1, REX1BD, SEPTIN7, SEC62, PDE8B, UMAD1, FRY, TBC1D1, ARMC9, SAT2, TJP1, NOS1AP, JTB, NALF1, TSPYL1, SNX29, KCNB2, ZFPM2, RPS28, LRRTM4, TMEM59L, GAB1, FRAS1, MRTFB, DAPK1, HIVEP3, CBX6, OXR1, UBE2W, JAK2, TAFA2, ANKRD30BL, ATP2B4, NRGN, PDE10A, UQCRH, SYT11, ACTB, GABARAP, HRK, RBFOX1, EIF1, NPTX2, TAFA1, AOPEP, EHBP1, TASOR2, TAFA5, TMEM151B, BDNF, MCF2L2, PPP1R12B, CACHD1, ARL4C, BMERB1, LRP1B, SNAP25, CTNND1, RIT2, PCSK1, TLE5, IDS, KCNAB1, SUB1, BABAM2, JAKMIP1, CPNE8, FAR2, CLSTN2, NPTXR, SYN3, POLN, RBFOX3, GRK3, BSCL2, ATP1B1, NPTX1, EGR1, GRIP1, NDRG4, ARPP19, KCNIP4, SELENOW, KALRN, ZDHHC11B, LRBA, KCNA2, NKTR, RNF144A, CADPS2, HMGCLL1, ASB3, PDZRN4, ST7, SCAPER, NR4A1, COXFA4, FXYD7, H3-3B, DPYD, OAZ1, ZNF10, SCN1B, CALM3, SORT1, CACNA2D3, HS3ST4, SNAP91, PTPRN2, PFN2, CALM2, CERT1, SOX5, TOMM20, ANKRD36B, TASOR, KHDRBS3, FXYD6, KIF5A, SEPTIN11, STX1A, ARHGEF7, VOPP1, RELCH, CREG2, PRNP, TMEM132D, PDP1, NTRK2, SLC17A7, CEP192, TMEM108, MCTP1, FMR1, ATP8A2, PTPRT, DOP1B, ANO5, OLFM1, SMAP1, KAZN, BEX3, DOP1A, NOVA1, COL12A1, FAT3, GPX4, TNFRSF19, NIN, MYRIP, HINT1, ATP6V0C, CCK, KSR2, CNTN5, MLLT3, SEMA3A, PLEKHA1, LUC7L2, PALM2AKAP2, KCNQ5, MRTFA, NUAK1, KIAA1549, SHISA9, R3HDM2, CCDC85A, SCAI, POLR2J3, RPL41, LRRK1, SLC35F3, RPS6KA2, RUNDC3A, MTUS2, ATCAY, HNRNPH1, KIAA1328, CCDC3, SATB1, SLIT2, CRPPA, RNASEK, VGF, TARBP1, ST6GALNAC3, LMO4, GRM1, BEX2, ETV5, BEX1, MARCKS, SPRED1, ASIC2, CACNA1B, HOMER1, MOB4, LINC02210-CRHR1, PCSK2, KIAA0408, MORF4L2, AGBL4, ATP6AP1, THY1, STMN1, PLCG2, SAMD5, DNAH6, SPRED2, TSPAN7, ZEB1, PLXDC2, UST, FGF14, DIPK1A, NECAB1, CAMK2N1, CCNI, SERINC1, YWHAH, YPEL3, YWHAG, ZNF483, RGS4, NRN1, GASK1B, TTC39C, SYT14, STMN2, PTGDS, NEO1, TUBA1B, GRID1, PRKAG2, TRIB2, JUND, ROBO2, DNAH14, FAM13A, DIPK2A

Column: pnas.2300052120.sd03.xlsx-NeuNRGN-GeneId; pnas.2300052120.sd09.xlsx-Neu_NRGN-GeneId
Caption: Dataset S03 (XLSX)  Click here for additional data file
Genes (219): NELL2, SYNGR1, FRMPD4, PTPRD, DLGAP1, R3HDM1, ROCK1, GFOD1, ABI2, DOCK3, NPTXR, KIF3A, TAFA1, KCNA2, TSPYL4, SCN2B, SSX2IP, SLC12A5, PATJ, PRKACB, ARSG, AAK1, TRIM2, CACNA2D3, PPP3CB, SNAP25, NECAB1, ATP6V0A1, GIPC2, KCNC2, DHCR24, RAB3C, NUCKS1, ZNF483, PRNP, PFN2, KIF5A, MAPRE2, CADPS2, FGF14, LDB2, CAMK2A, CDK5R1, RHBDD2, GDA, FHIT, TBL1XR1, NALF1, NDRG4, HMGCS1, EIF1AX, PDK3, YPEL3, EPB41L5, OPCML, AGBL4, ATP9A, SV2A, DPP10, SNX10, NCALD, RBFOX1, WSB2, STXBP5L, NUDT4, SULT4A1, PIP4K2B, ATP6V1A, CTNND2, RGS7, VMA21, ZBTB18, LONRF2, ZFAND5, NKAIN2, PRKAR1A, YWHAZ, LSAMP, ATP8A2, PARM1, CHST9, DMTN, KCNIP4, ANK2, YWHAG, RYR2, RLIM, MAGI2, FBXO41, PCDH9, OPA1, RIMS2, APC2, NAV3, UHMK1, PURA, ZYG11B, GRIN2B, NBEA, KCNQ5, FRRS1L, ANKS1B, CBX6, NRG3, MTPN, KIAA0408, RNF11, MORF4L1, MAZ, PRXL2A, NDFIP2, ACTG1, PPP1CB, NPTX1, DSCAM, ZMAT3, TENM2, CCND2, C6orf62, AKT3, IQCJ-SCHIP1, RALYL, PALM2AKAP2, ETV1, SLC17A7, PPP2R2B, AKAP11, BLCAP, NFIX, KALRN, EPDR1, DPYSL2, PRKACA, CALM3, NTRK2, PHYHIP, KCNB1, CSMD1, FMR1, SEPTIN7, PGM2L1, SLC25A46, NDRG3, GRIN2A, TLE5, DST, NRXN1, ADGRB3, DLGAP2, C14orf132, PTPRK, TCF4, MAP4, KCNMA1, RAB6B, PDXP, CELF2, BHLHE40, KAZN, PJA2, GAS7, EIF5A, GNAS, ULK4, NRXN3, FRMD4A, CDC42SE2, NRF1, GNAQ, KHDRBS3, DLG2, TCAF1, ATCAY, MAP1B, KLC1, SYT4, TMOD2, RGS4, ETV5, SYT7, HEXIM1, CDON, LRP1B, NUDT3, NAP1L2, CADPS, SLC38A6, LRRTM4, CNTNAP2, HYCC2, NSG2, ELAVL4, LMO4, PDP1, DMD, MDGA2, MAP2, SSTR2, IFT20, CTNNA2, CDH18, PDE4D, SIPA1L1, MYADM, KCNJ4, TMED8, ARPP19, ANKS1A, SYT13, CXXC5, SCAMP5, QDPR, GRM5, FEM1B, RTL8C, ASIC2, ATP6V1B2, KHDRBS2, HSPH1

Column: pnas.2300052120.sd03.xlsx-NeuNTNG2-GeneId; pnas.2300052120.sd09.xlsx-Neu_NTNG2-GeneId
Caption: Dataset S03 (XLSX)  Click here for additional data file
Genes (13): TMEM132C, STK32B, PDE10A, ANKMY2, RIMS1, USP33, NPTX1, SEMA5A, ADRA1B, TNR, AMPH, PLCG2, ETV5
